Paper: PMC9902119
Source: Rummagene, which extracts columns of genes from supplementary tables. Genes are given as human symbols even where the study used another organism, and not in the table's order.

Column: CMMM2023-3407313.nxml--Gene_symbol
Caption: analysis results of 31 common DEGs in THS and lung cancer are shown in **Table 1**  Survival analyses of common DEGs in THS and lung cancerLogrank PC19orf48CENPMEXOSC5HIST2H4AHN1KRT17KRT8MUC20PAFAH1B3PPAP2CPSMG3ROMO1GALELGALS3BPPDZK1IP1PRSS8TFF3TMEM9TSTA3WFDC2ALDOADPP3GSTP1MFAP2PHGDHPOLD2RUVBL1SNRPBTUBG1HBG2ADGRG6
Genes (30): ADGRG6, ALDOA, CENPM, DPP3, EXOSC5, GALE, GFUS, GSTP1, H4C14, HBG2, JPT1, KRT17, KRT8, LGALS3BP, MFAP2, MUC20, PAFAH1B3, PDZK1IP1, PHGDH, PLPP2, POLD2, PRSS8, PSMG3, ROMO1, RUVBL1, SNRPB, TFF3, TMEM9, TUBG1, WFDC2
